Paper: PMC12383416
Gene lists read by software from the paper's tables and supplementary files (Rummagene). Names were converted to human gene symbols, whatever the organism studied; row order is not kept.

Column: biomedicines-13-01813.nxml-Table_1-Ensembl_id; biomedicines-13-01813.nxml-Table_1-Gene
Genes (6): ANGPTL6 BAG6 GLA HIRA HSF1 PLAC1
